Gene lists read by software from the paper's tables and supplementary files (Rummagene). Names were converted to human gene symbols, whatever the organism studied; row order is not kept.

Genes (246): ABCA7 ABHD17B ABI2 ACAD8 ACADSB ADAM10 ADIRF AHCYL2 AK2 ALDH1B1 ANK2 ANXA3 AP2A2 APBB1 APEX1 APLP1 APOB ARR3 ARSA ASRGL1 ASS1 ATP5F1B AUH BCAM BGN BTF3 BUB3 C2CD2 CA1 CA4 CADPS CALB1 CALB2 CAMK4 CAPN5 CARM1 CARNS1 CAST CAVIN1 CCAR2 CCK CD99L2 CDV3 CHGA CHGB CHI3L1 CNPY2 COA6 CP CPE CTSL CTSZ CUTA DAG1 DAZAP1 DBI DCPH1 DCUN1D1 DDI2 DECR1 DIABLO DIRAS1 DMWD DNPEP DNPH1 DTD1 DYNLT3 ECHDC1 ECI2 EFTUD2 EHD2 EIF3B EIF4A3 ELMO1 ELMO2 EML2 EWSR1 EXOG F8 FAH FAHD1 FAM3C FAU FIBP FMN2 FUNDC2 GAA GATM GCSH GDI2 GGH GNPDA2 GPC1 GPRIN1 GRM5 HADH HDGF HEBP2 HPX HSD17B8 IDI1 IL16 INPP1 ISYNA1 ITM2B ITPA ITPK1 KRT18 LAMP1 LAMTOR2 LAMTOR5 LAP3 LGALS3BP LMAN2 LMBRD2 LMO7 LRRIQ1 LSM8 LSP1 M6PR MAP1S MARCKSL1 MECR MMUT MOCS2 MPST MT-ND1 MTAP MTMR1 MTURN MYO1D NADK2 NDRG2 NDUFA3 NDUFV3 NENF NEO1 NID1 NIF3L1 NIT2 NPC2 NPY NQO2 NT5C2 NT5DC3 NTPCR NUCKS1 NUDCD2 NUDT21 NUDT5 OAT ORM1 PDAP1 PDCD5 PDK3 PER2 PFDN4 PFDN6 PGM2 PGM3 PGP PHPT1 PITRM1 PLCXD3 PNPLA6 PNPO PPIL3 PPP1R1B PPP2CB PRPF8 PRR5-ARHGAP8 PRRT1 PSIP1 PSME1 PTGR2 PUF60 PVALB RAB23 RAB6C RABL6 RALY RAP1GAP2 RBM39 RCC2 REEP2 RNF213 RNPEP RPE RPL30 RPL5 RPS17 RPS21 RPS28 RPS5 SCAMP4 SCG2 SCN1B SCRIB SCRN2 SDC4 SERPINA1 SGIP1 SH3BGRL3 SH3GLB1 SIAE SKIC8 SLC25A27 SLC25A3 SLC6A7 SLC8A1 SMS SNRPD2 SNRPE SNTB1 SOD3 SPP1 SPTBN4 SRSF1 SRSF7 STMN2 STX8 SUB1 SURF4 SYT11 TARS1 TBCA TIMM13 TIMM9 TMSB4X TOMM40 TPM1 TRIM4 TSC22D1 TTC1 TTR UBA3 UBR4 UBXN1 UFM1 VBP1 VCPIP1 WASF2 WASF3 WASL WDR48 WFS1
Column: mmc1.docx-0-Gene_names

Paper: PMC11903818
